Gene lists read by software from the paper's tables and supplementary files (Rummagene). Names were converted to human gene symbols, whatever the organism studied; row order is not kept.

Genes (31): NCBP3 EIF4A1 CYFIP1 NUDT1 AGO2 NCBP2 IFIT5 GEMIN5 NUDT11 NUDT16 CYFIP2 DCPS NCBP2L EIF4E2 LSM1 NUDT4B NCBP1 SNUPN NUDT10 EIF4E1B NUDT16L1 DCP2 LARP1 EIF4G3 EIF3D EIF4E NUDT3 NUDT7 EIF4E3 NUDT4 NUDT5
Column: 12876_2023_Article_2657.nxml--Abbreviations
Caption: patients with colon adenocarcinoma information from TCGA about clinical trials (https://portal.gdc.cancer.gov/; through April 8, **2**)  Genes obtained by extracting expression data from a colon adenocarcinoma cohort in TCGA databaseDCPSNUDT1NUDT10NUDT11NUDT16NUDT3NUDT4NUDT5NUDT7AGO2CYFIP1EIF4EEIF4E1BEIF4E3GEMIN5LARP1NCBP1NCBP2NCBP3EIF3DEIF4A1EIF4G3LSM1NCBP2LSNUPN

Genes (25): NUDT5 NUDT16 EIF4E LARP1 SNUPN DCPS EIF4G3 NCBP2L NUDT11 NUDT4 AGO2 EIF4E3 CYFIP1 NCBP2 GEMIN5 NCBP3 EIF4A1 NUDT3 EIF3D EIF4E1B NCBP1 NUDT10 NUDT1 LSM1 NUDT7
Column: 12876_2023_Article_2657.nxml--Name

Paper: PMC9867544
